Gene lists read by software from the paper's tables and supplementary files (Rummagene). Names were converted to human gene symbols, whatever the organism studied; row order is not kept.

Genes (2030): ZFP36L2, CEP78, PTPRJ, AIDA, NFKBIE, TRIM5, FRY, CERCAM, ATP10A, ADK, CCDC68, SPRY2, B3GAT3, APBB2, ATF3, AP3S1, NAA15, STARD8, STIM1, SCG5, GDF6, HLX, PER1, WWC2, DYRK2, RAD51, OLFML2B, HNF1B, TMEM51, RASSF3, ORMDL3, CPNE8, RAB4A, TOM1L2, RNF43, NEDD9, SLC39A10, TCEAL1, RAB11FIP3, ZSCAN2, ZNF789, TLN2, ARK2N, IL23A, YEATS2, HOXA3, ZNF503, ME1, ALDH3A2, NRP1, MAPK1, DAW1, G0S2, ZNF714, HYAL3, RAB13, ZNF585A, SAE1, ICOSLG, DTX3, IMPDH1, SOX17, AP1M1, TMOD3, GDPD1, NICOL1, PTGER4, RAP1GDS1, CAP1, NTN1, TRIOBP, MBD5, CHAC2, DOK1, HOMER2, ANXA1, SLC25A26, HECTD2, PIGZ, FPR1, SBK1, ETS2, ATG2A, SEMA6B, DGKI, SPANXN3, MOAP1, DARS2, KIF26B, USO1, RABGAP1L, ATP13A3, TRO, AREG, WWTR1, WDR1, RAB3D, TNIK, SLCO4A1, ACER2, ALDH1A3, ZNF79, CPM, OSMR, SIK1, TMPRSS2, KRTAP2-3, CISD3, TXNDC15, CBS, TMEM178B, LRATD2, CDKL1, TMEM237, S100A10, ALX1, ARL15, CDV3, CFAP44, MGLL, LYST, PLEC, CAPN1, MST1, SORT1, ZNF697, MDGA1, CELSR1, F12, ADGRG1, EGFR, SYT16, USP54, ATL3, SEC14L2, LGMN, RRAS, ENC1, STX2, PCDHGB1, SLC60A2, THBS2, ABI3BP, TBC1D1, LSS, HDAC5, ARL4C, BEX4, IDI1, FBXL19, TPM4, COL4A3, HPRT1, SHMT2, PGM3, HADH, ITGB8, PTPRR, CCNA2, CPA4, MLPH, TUBB2B, CASP8, ACTN1, SLC67A2, ME3, PCNX2, MAST2, ZNF106, RPS6KA1, UEVLD, SOX6, NALCN, CYRIA, NTN4, OSGIN1, CYP24A1, SERPINE2, MELK, ETV4, TTI1, HIGD1A, LZTS3, CPD, SLC48A1, SMO, DCHS1, FARP2, TENT4B, IQCN, PFKP, ARHGAP23, TLE3, NCEH1, GPRC5A, RAF1, RGS9, ABCC9, HCN4, CDKN2B, SLFN5, MAB21L3, LIN52, ANOS1, HK1, GGT1, MORC4, FUT8, WNK4, ELL2, RUVBL2, TMEM130, PROSER2, ACTR2, CHRDL1, AMPD2, ELOVL6, VKORC1L1, LYSET, GFRA1, PTGER2, GRAMD2B, ALDH1A1, BANK1, SOWAHB, DNAH17, YPEL3, HLA-DOA, DNAJC22, CFL1, NHS, ST3GAL4, PPP2CB, KDM8, CFLAR, CYTH2, GPI, SIPA1L2, SLC22A15, PRKCA, DOCK10, PRICKLE2, MMP16, IRAK2, NBPF12, GLUL, GALK1, TMEM43, CDKL2, GPRC5C, LCLAT1, CD177, EFCAB13, ROR1, NRBP2, MAPRE1, SMIM3, ZFYVE21, IL6ST, ADGRG6, NIPAL3, SH3BP5, SCEL, NKAIN4, RUSC2, MCC, BCAR3, SCML1, ZFYVE26, TGIF1, JPT1, SRGAP3, ATP1B1, CSF2, PRDX4, MERTK, ARK2C, ADGRB2, RNF44, KLF5, ZNF444, MICA, WEE1, FEZ1, PPM1H, AP1M2, DLG1, HBEGF, USP14, TPX2, CDC42EP3, PTPRM, DCBLD1, TRIP10, CNTNAP1, VWCE, AK4, TGFBR2, MCMBP, PLLP, FERMT2, NARF, FAM229A, EBP, TXNDC9, PALM, SMIM14, PINLYP, KRT15, UNC5B, WNT10B, LIMS2, PRSS23, EPPK1, PDXK, EHF, GBE1, SLC9A7, CRY2, KLHL21, CENPE, TGFBRAP1, NECTIN3, PSG5, KLF6, DNHD1, LRRC41, ZKSCAN1, ABCB10, UBB, SYTL1, LOXL2, SREBF2, POMP, ACOX3, PHLPP1, ITGB1BP1, DUSP10, PTPDC1, SALL2, PBXIP1, CTSS, CRYAB, RGS2, FNIP1, C1orf116, DDAH1, ITPK1, RFX3, ACAT2, EFNB2, FUCA1, CNNM2, MAFF, ICAM1, PLP2, RASSF7, FGF18, KIZ, CCND3, H2AJ, ACAT1, INPP5F, COXFA4L3, RCAN3, UBAP2, SNX10, INPP5D, EML1, TNFRSF21, CFH, SLC35G1, KLF7, B3GNT7, PER2, AZIN2, CD200, RASEF, RYR3, TSPAN2, IL7, PYROXD2, CDR2L, LRP11, TFRC, SPOP, IGFN1, USP25, POTEE, OSGIN2, JADE1, SMYD3, PLA1A, SNX33, ALS2, CATSPER2, NET1, NLRP3, BAIAP3, PLOD2, PCSK7, PTGIS, TAX1BP3, FGF5, PRC1, FKBP11, MSRB3, PXYLP1, SEMA7A, SAA1, CHST9, EEIG1, RASSF1, BTN3A2, FDXR, FOXO4, CDH11, FAM177A1, YPEL5, TMCC2, IRF2, TSNAXIP1, ABAT, SH3BP1, VNN1, SINHCAF, OCIAD2, HMGB1, IL6R, RASGRP3, CUL4B, BRIP1, SGPP2, MMAB, TP53, EMB, PALS1, ADCK2, NUP98, ARSK, BAIAP2, USP3, MAGT1, PLEKHA7, COL6A1, SATB1, RTN4R, CS, MTSS2, TFDP2, HDAC9, PLK4, BTN3A1, GDF5, HSPA4L, WNT5A, PHKB, UBE2Q2, ARID5A, PAM, ZNF713, NR1D2, AFF3, WDR47, COL27A1, MORF4L2, DENND2B, ST8SIA1, CCDC80, CNTNAP3, RGS5, FNDC10, MCHR1, MDM2, ARHGEF25, RIPOR3, DBI, CD74, KITLG, ZNF516, ZC3H7B, TMEM47, DRC10, HOXD1, YWHAH, IZUMO4, PLXNA3, LPP, RAP2B, RB1, SGCD, IDH1, ZNF655, SHMT1, CFTR, ZNF316, VPS41, ZNF286A, NR3C2, ARID5B, FAM193B, VDAC3, SLC46A3, PIGV, CHST11, FOXD2, GAS2L3, FSCN1, ZSWIM4, TRIM55, CXCL3, WIPF1, FAS, EFNB1, EFHB, PRXL2B, FBXO32, TSPAN11, ABCB1, ABHD15, GEM, DHFR, KAT2B, C20orf96, SCAMP5, CLDN4, TTC39B, MAF, GLT8D1, CGNL1, ULK2, SHCBP1, MRPS6, VDAC1, CYP1B1, TSPO, TRABD2A, IRGQ, ERO1B, LEF1, KLF10, AMPD3, JARID2, CDH13, FADS3, MYO1C, ABCA5, B3GALNT2, VDAC2, EPG5, TCIM, KCNMA1, SLC40A1, KRT7, NAAA, CACNB1, DYSF, ASB2, PLEKHG1, CREB5, MYL9, ACSM3, DERA, CPNE7, FADS2, ALPK2, FRMPD3, COL16A1, PPME1, PTMS, DENND11, KCNH1, ANGPTL4, CDC42BPG, ANO8, WDR5B, GPR137B, DNAH1, CLIC4, FAM110B, LTBP4, MOSPD1, ENOSF1, SMAGP, ZSCAN31, NACAD, LOXL1, YPEL1, KLF9, NR2F2, PARP4, GAB2, ITSN1, ENTPD7, NBEA, SERAC1, CCDC146, SPATA13, LTB4R2, GADD45B, MCAM, HMGA1, MAP3K12, FOXC2, STK39, LRRFIP2, EFNA4, PIAS3, DNM1L, BCAP29, RNF144B, BOK, XKR7, BOLA3, NRCAM, RASGRF2, CHRD, ARNT2, HACD1, VASP, ASAP3, CCND2, KTN1, SNX24, CARHSP1, TMEM181, BTN2A2, TRNP1, ZEB2, BMP8B, SLC22A5, PGM1, BACE2, NSDHL, ENPEP, PSTPIP2, INSIG1, NCF2, RNF217, RRP1B, VDR, MAP3K1, OAF, MAP6D1, GAS1, MPZL1, JAG2, GSDME, PDGFRB, KIF13B, ABCA3, RASL10B, KIFBP, REPS2, ZHX3, CHD3, CHMP1B, AXIN2, ZSWIM8, GPC1, FAR1, ABCC5, MVK, ZYX, CDON, BDH2, RPL13A, CCDC110, GCNT1, OLFML2A, EZR, SGMS2, DUSP4, DLG4, EPS8, FGD4, KIFC2, CPPED1, PROS1, RAB6B, LRRN3, LSAMP, LRIG1, NPDC1, GALNT10, PICALM, ABLIM1, SEC14L6, RSU1, SLC1A4, CCDC85B, AP1AR, CHN1, GNPTAB, LOXL4, KCNC4, NT5DC3, TMEM109, ATF5, HS3ST3A1, CSRP2, PCDH7, SRSF2, PADI2, SLC25A23, CDK10, SDSL, SH3GLB1, HSPH1, LONRF1, EPDR1, SEMA3A, BCAT1, GATA6, PER3, MATN3, STIL, HCFC2, TMEM217, ITPR1, DHCR24, MAP4, PCYT2, CRISPLD2, MUC19, DNMT3B, LARP1B, TBC1D12, TPD52L1, SLC66A3, LNPK, DSC3, PEMT, DNAJC15, ASL, DOCK7, ALDH2, SYNJ2, TLL1, ZNF860, LRRC42, SCIN, TGFBR1, FAM227A, TTBK2, GADD45A, ESYT1, CADM4, LACTB2, PHLPP2, NECTIN1, CP, TACC2, MCUB, ADAM8, ANKRD24, PTPRK, MAP1B, CDK4, EFEMP1, FOSL1, ENDOD1, PRXL2A, CREBRF, SERPINI1, PTGES, RAPGEF3, USP12, FANK1, GNPNAT1, CSTB, RASA2, CST3, SYBU, DNAJC3, NEU1, SLC7A14, IRF2BPL, HPCAL1, GABARAPL1, PRR5L, RETREG1, TSPYL2, FAM241A, COL5A1, ARFGAP1, RNF14, TWSG1, THOC7, FBXL3, ADGRL4, MAPK10, PDCD5, DRAM1, ATG16L1, WASHC4, PLAU, CAPNS1, ROCK2, ZNF528, SGCB, ZSCAN23, BAG2, PDLIM5, CD47, ZNF496, PDLIM4, DMAP1, HRNR, MT1M, MYO10, MICAL2, CASP4, CCDC6, MOK, USP51, DERL1, EHD2, ECPAS, RTL8C, ADGRF1, DDHD2, GALNT14, IGFBP5, WDR41, CRK, MEGF6, ANKRD1, UPRT, ITPKA, OTUD1, VGLL3, NEK10, CLEC4E, SIRAL1, CHPT1, NFIC, CAMKK2, CERS5, LARP6, KCTD3, ADAM12, FGFR4, COL12A1, ANLN, SGK1, PCDH9, ENTREP2, RAP1B, MEGF9, SALL1, SQLE, NALF1, TRIM56, CCDC198, OXSR1, BEND7, VCF2, C2CD3, TLE4, FAM120A, HMCN1, SELENOS, AKAP19, ROBO3, NTPCR, TBCD, EPB41L3, MAGEH1, EFNB3, BAG5, ASRGL1, IER5L, CTSV, B3GNT5, SPTBN5, CXCL5, IER5, MTMR3, RAB4B, DNAI3, SPX, ITGA1, ASPHD1, AGPAT3, ARRDC3, GADD45G, OXA1L, IFITM3, IFIT3, RFLNA, C21orf91, RIN1, USP2, CENPI, DIRAS2, SLC16A12, ANXA3, ODAPH, KCTD4, TENM4, FDFT1, COMTD1, ACSL3, CNTN6, TNFRSF9, IL6, LRIG3, DIAPH1, GTPBP2, GASK1B, MAFG, TRAF1, EGLN1, KCNJ12, KLF11, CYP2S1, TRAF5, HS3ST1, NATD1, ZNF513, ADAMTS16, MTCH2, SHF, ARL4D, TMED7, ADAMTSL4, DMKN, ESRP2, SLC17A5, HIPK2, RPL34, CNDP2, ARRDC1, TSPAN6, RTCA, CD274, ZNF254, RUSC1, STX1B, SLC38A5, PRKAG2, PARVA, AFAP1, PFDN2, SAT1, TXN, SNX2, LDLR, GCNT3, SHROOM2, LDB1, NFKB1, SPOCK1, KBTBD11, PIK3CB, TESK2, SDK1, MTHFD2, GSR, LMNA, ROCK1, TYMP, DHCR7, LIF, NPTN, VEGFC, MXI1, ERRFI1, NEXN, OSTF1, NR2F6, PCDHGC3, SLCO4C1, CAST, WNT7B, ZEB1, CD99, SPON1, AGPAT2, NSG1, TRIM8, DYRK3, FAM114A1, DDIT4, SDC3, POLN, PLA2R1, NASP, MBTD1, ZNF805, UBA6, SLC19A2, GM2A, SMC6, CBX6, THSD4, PLEKHH2, ITGA4, EPHB1, RBM24, FADS1, RHEX, PRICKLE4, SSH3, FKBP7, SAMD12, STYK1, NPFFR2, CXCL12, OGDHL, HRH1, ZNF384, ATP11A, PLPP2, SLC20A2, PRKACB, MAPKBP1, SEMA6C, NNMT, ANXA8L1, ARAP1, NOP53, GNPDA1, GNAQ, EPSTI1, JCAD, CYP51A1, PLPP5, EEA1, ING4, CDKN1C, CNN2, SMPDL3B, COL6A3, TFPI2, NEO1, EEF1A1, ARHGAP31, CRABP2, SLC38A1, MMP14, GNB4, EDA2R, BTC, IL17RB, CREG1, SYT12, ANKRD44, CTPS1, ZFP36, KCTD9, DNM1, IL11, STAT2, TEF, RBPJ, CYYR1, PLCE1, CARD19, F3, PITPNM2, BRPF3, LRRC32, LAYN, LARGE1, ATXN7L2, GPR63, PSEN2, SLC2A12, COL4A4, PAK3, ZNF821, CALM1, PAPSS1, RHPN1, AHNAK, SERPINB7, PDE8B, ABCB4, SQSTM1, C2orf69, SCARF2, SCARF1, FIGN, FDPS, PRAG1, SLC25A43, PLEKHG4B, BDP1, LRRC59, EMILIN2, GPX3, BDKRB2, ZNF532, SHC4, ADM, SORBS3, CNOT12, FMNL2, VEGFA, MLLT6, BMF, ZDHHC3, TGFB2, MACF1, ANKRD10, FLOT1, P4HA3, IL1R1, KCNN4, LIMS1, CA12, NAV3, AFG1L, PGPEP1, TINAGL1, LDHA, MDK, RNF114, EDN1, LGR4, TSPAN33, ACTG1, ARHGAP29, ZFAND5, FAIM, FASN, CAVIN1, TFCP2L1, SLC39A13, STXBP6, BAAT, ZMIZ2, ANXA2, MTSS1, L3HYPDH, PARD3, LAMA1, ABHD2, CAMK1D, GJA1, KLHL24, ATP1B3, NLRP1, CRPPA, SLC25A4, POTEJ, CALM3, SOX9, LPIN3, PCDHGA2, CADM1, TCF7, MNMIP1, DHRS7, MICOS10, UCN2, PLEKHA5, KLLN, TPM3, MYBL1, ZMIZ1, ADAMTS3, ANXA11, CALD1, ANTXR2, ZNF610, TGFB1I1, ADA, ADCY9, FKBP9, ENDOG, ETV1, TUBB4B, MAMDC2, DIPK2A, RAP1GAP, BMP4, LRRC17, CCNYL1, SHISA9, KRT8, RNPEPL1, ZNF195, IFIT2, QKI, FRMD5, SUOX, SLC44A2, IFNGR1, GPC4, STARD10, TP53INP1, GOPC, LMF2, DAP, SLC35D1, ANXA8, LIPA, HSPB8, ZBTB46, DEGS1, FLG, YAE1, ATP6V1B2, PGRMC2, NUDT8, CDK5RAP3, SPNS2, SLC25A24, CAPG, MYORG, TRIM9, LRP4, VPS29, TNFRSF19, GYS1, TNFRSF11B, TP53BP2, COL14A1, PTPN12, ERC1, GLIS3, RWDD1, BDNF, STOML1, SEC14L1, ANKRD6, GCSAM, CYB5R3, GCNT4, PIGN, MARF1, PPIF, SQOR, KPNA4, SLC2A3, AGTPBP1, NEURL3, RIOK3, CTIF, DTNA, TERT, SOAT1, ZNF469, FLRT2, PLEKHA6, AK5, ZNF260, MEX3A, PCMT1, PYGB, ELAPOR1, PRRG4, ZNF248, LCA5, IFITM2, TPM2, FGF2, STPG1, TEAD2, PDGFD, DAG1, EBI3, YJEFN3, KCNS3, MAP3K6, NAGA, SEMA3E, RHOB, ARHGAP45, NETO1, SLC16A3, RBM3, TUBB, VANGL2, FBXL4, RCAN1, TNFSF10, SEMA5A, MID1, SIAH2, ATAT1, VCL, SLC2A9, TMEM87B, SAA2, SLC4A7, NIPAL1, UBN2, PDLIM3, JAG1, KLHL4, MVD, SELENOW, IDS, CKB, CRISPLD1, RAB6A, PAX8, PGBD5, HMGA2, PON2, KCNJ16, RPAIN, ARHGAP18, ERV3-1, SLC71A2, STX3, CREB3, ASB1, PEAK1, ADGRB3, MMP15, TNS2, MRTFA, JPH2, MYO5B, PTGFRN, MAP3K7CL, ELF3, MMP2, NANS, COX5A, ZNF462, QPCT, DCLK2, VAMP3, MOB3A, ZNF83, PLS3, IL7R, ASTN2, LBH, SLC2A11, POU5F1, ZNF395, HBP1, PALLD, KIF23, KATNAL1, MIOS, SULT1C4, BCAT2, NBL1, PHC1, MYADM, NDRG2, EHHADH, PRDM8, PLA2G15, CWC25, COBLL1, GPRASP3, ZNF608, KIF24, CD40, PGAP1, SCFD1, MYEOV, PDGFB, FBLIM1, KCNJ15, IFI16, FOXA1, ERO1A, TMEM86A, WDR73, IGF2BP3, CERS2, HOXC11, SCD, TPBG, PHLDA1, OXCT1, ARPC5, SUSD4, CLIP4, GUCY1A2, TCEAL3, CAPN2, KIAA1217, SLN, PHYH, KSR1, DCAF6, PPARGC1A, FIBCD1, RUNX1, NBN, CALCOCO1, COA8, PPP1R15A, KCNIP3, SMURF2, CASK, DAZAP2, EHD4, IFI6, NRP2, CCDC148, KLF13, PABPC1L, CNIH3, USP44, KYNU, SEMA4G, TCN2, CLMN, SLC12A8, SERPINE1, PIM1, GNB3, STX12, PDE1C, PLTP, TCF7L1, LPXN, MATN2, SNX7, DYRK1B, GDNF, IQGAP1, AGFG2, TOMM7, ISCU, TBC1D19, DPP4, ZNF740, DCN, LOX, CTTNBP2, INF2, UCP2, FAAH, DDX47, ATP13A2, GON7, KDELR3, AOX1, MOXD1, DSTN, CTSA, MMP19, MALT1, IL15, ALDH1B1, GSDMB, MYRF, CNTNAP3B, CITED4, APOL2, JAZF1, DOCK11, PRUNE2, CSPG4, PIDD1, F2RL2, WNT2B, RANBP17, NIPSNAP1, EHMT2, POLH, CCBE1, CDHR1, ARVCF, PLEKHG4, IGFBP4, KIF12, TRIB1, DNAAF9, ATL1, NPR3, ABTB2, TSSK4, KPNA3, CLDN11, ASAP2, MAP3K8, ANKRD2, ACOT7, CTSC, TNFRSF1A, GDF15, FBN1, ADAMTSL3, ZNF836, PDE10A, DIAPH2, SEMA6A, PLCB4, STRA6, FRMPD2, OSBPL10, MED12, DCLK1, IP6K2, FGF1, SELENOH, C3orf52, PDE4B, PCSK5, RBBP7, SP110, ZFTA, FAT3, LYPD6, SMC2, TBC1D4, MOB3C, NCKAP5, RPL30, TMBIM1, SHROOM3, TENT5A, PKN1, NBPF11, TUSC1, COQ8A, TPRA1, BEST3, HMGCS1, COL7A1, CYLD, NUAK2, RGS3, POLG, TLN1, MGAT1, TMEM165, SLC41A1, A4GALT, FRMD4B, SBDS, JUN, FAH, RAB23, TCAF2, PTPRS, CDH4, REEP3, ADSS1, SNN, COL11A2, NBEAL2, BTG1, ARSI, CCDC136, NANOS1, LAS1L, SLAIN1, TEX2, SH2D5, VGLL4, MAPK13, HES4, POU2F2, RSKR, DPYSL2, CYB5A, RDH10, SULT1C2, ENTPD6, EPS15, FTH1, PREX2, IRS2, CARS2, DDX39B, PRKRIP1, CERKL, PODXL, APOL1, CD44, NCKAP1, FLOT2, MRNIP, MAP3K5, ACTA2, PISD, PLEKHJ1, DTX2, CRTAC1, CEP70, CCL2, SERTAD4, ABCC6, COL8A1, DPF3, CCL20, ZNF853, CDH2, SEC23A, OPHN1, ACACA, GBP1, PPP1R13L, UBTD1, MYO9A, ZNF711, MEOX1, MSC, TRABD2B, NPPB, DIRAS3, IGFBP3, STAC, NDRG4, SNX3, ELOVL1, ODC1, SLC28A3, JAM2, SLC9D1, STK24, PIK3AP1, C1R, ARHGEF39, MB21D2, TPD52, ATP2B1, SYNPO2, ODAD2, ENTPD4, ANK3, PRKACA, HHAT, MPZL2, KLHL13, TSNARE1, CMKLR2, ARPC1B, LUM, TNFAIP2, PLEKHF2, UBXN1, NIPSNAP3A, SORCS2, STK38, GMPR, UBE2N, AKR1C3, FMO5, TMEM169, TMEM132A, NUDT4, DDX24, ANGPTL2, HYKK, DCDC2, FLNA, TCP11L1, KANK1, SLC25A1, C1orf198, HACD2, CRYL1, TLL2, SPRYD7, LIN7A, TNF, UQCRH, ERGIC1, MSMO1, HAUS2, PRADC1, NPAS2, KCNJ8, DDIAS, HKDC1, CFAP58, RASSF4, TTK, SUGCT, PLOD1, HEG1, ADAMTS1, SUSD6, WDR13, SLC26A2, TWIST1, ADGRA3, OSBPL5, ANXA6, TTLL11, FMO4, TK1, PBX3, LMO4, GIPC1, BIRC3, TAGLN, NLN, SOWAHD, FZD4, HOPX, DNASE1L1, DNAJB4, PIM3, KNL1, BEAN1, HOXD8, CDC20, MLYCD, BBC3, PRKAR2B, TENT5B, TEAD1, CLCN7, RAB27A, FKBP5, UBALD2, PCSK9, DRAP1, SOS2, FAM131B, CLDN12, WBP1, CAT, CCDC86, PLCB3, PCYOX1, TMEM200A, SLC10A3, IRF6, MBNL1, SLC30A4, BTN3A3, SIGMAR1, ARHGDIB, EBPL, PYGL, HAVCR2, TSC22D1, MRPL12, CALCRL, OGFOD1, GLO1, RIN2, RHEB, HMOX1, TNFRSF12A, FBXL16, INSIG2, PKIB, BAG3, HES1, YIF1B, CD99L2, SHC2, CLTRN, MYBL2, GRHL3, ZDHHC8, FAT2, OSBPL7, CRIP2, ZBTB18, STX1A, ZNF3, NEDD4L, MGAM, C11orf68, LIMD2, LTBR, ADAMTS12, MGAT5, SLCO2A1, TBX3, TNC, FSTL3, FGD6, RAB11FIP1, ELP2, CYTH3, GHITM, COLGALT1, GULP1, VCAM1, PPA1, IARS2, TNFAIP8, NEFL, DNAJB5, NTAN1, AVEN, CDKN2D, LHX1, BNC1, GRB7, HS3ST3B1, CYP2U1, GPC2, SYT14, PARP14, ANKRD34B, PRTG, PTBP2, VXN, TANK, MAP4K3, IGSF3, MUC1, OR2I1, STARD13, GNG2, JMY, CCDC191, PTPN1, DIXDC1, AMIGO2, RBP5, PPP1CB, RAB17, MT1E, CSDC2, TST, FLNB, CCDC57, ZNF185, TSPAN13, TRPC4, SLITRK4, PGK1, GALNT5, TCF4, LAMC2, POPDC1, PCMTD1, SPINT1, ABCC4, TIPARP, ITGB6, SLC29A1, FAT4, TYRO3, SHANK2, IL4I1, SEMA3C, GTF3C6, FEM1C, OSBPL1A, SMTN, KCNJ6, NIBAN1, TLR5, CASP10, PLA2G4C, TSC22D3, ACTB, TSPAN12, CXCL16, SAMD1, APBB1IP, ACSL1, CFL2, MGST3, FAM107B, NMNAT3, NTM, SH3BGRL2, SLC16A1, STING1, RNASET2, PDZD7, ACOT9, ADAMTS5, UBE2A, PTPN13, SOX5, RASA1, UGP2, BARD1, TGFBI, SANBR, TM4SF1, GPR68, HERC3, CPEB4, GPRASP1, TRIP6, PCMTD2, LRRC40, KRT18, SOX4, CYFIP2, HTRA1, DCAF8, AGPAT4, ADAMTSL1, HAS3, GGH, HFE, IER3, GRIN3B, TSPAN4, CEMIP2, SC5D, RGMB, DUSP1, CD109, AMD1, BIN3, LOXL3, ADD1, EDN2, DPYSL3, PPP1R1A, PDE4DIP, TLCD2, GPR132, SLC1A3, AFAP1L2, TRAM1, CNN1, STK25, CTSO, RBMS1, TCEAL4, MALL, PKP2, CD9, BRCA2, PIK3IP1, RACGAP1, MAP3K14, RASGRP1, ASAH1, SLC16A7, CTTNBP2NL, SUN2, SRI, TMX4, PRICKLE1, ZKSCAN8, IGDCC4, BMAL1, PRPS1, LAMB2, VEPH1, OBSCN, TCF19, PLA2G6, BORA, BNIP3, EMD, TUBB6, UTRN, BTBD19, CMTM1, UBE2C, SMOX, RAD9B, SYTL2, ZFHX4, FOXL1, SGMS1, FUT9, ACKR3, TMEM123, SGTB, SERPINB6, NUP62, MT2A, CD82, RPL31, PLOD3, BLVRA, XPC, SYNGAP1, BEX2, PCDH20, MCL1, SSC5D, TUBA1B, CEMIP, NUDT4B, GREM1, LMNTD2, ACIN1, DIAPH3, TUBB2A, HOXC10, SLC5A3, EFNA1, SSR3, IKBIP, TRIP13, FAM222B, SMYD2, BAMBI, MAOA, MKX, TOP6BL, TFCP2, THBD, CXXC5, PDPN, HSPB1, CTH, SPP1, MGST1, ARMC8, ESYT2, TCTA, ALDH3B1, PPP1R3C, NEGR1, PBX2, ADAM15, ZNF460, CLSTN2, GSPT1, RNF150, OTUB2, MSN, FTL, RAB42, NOG, LRFN4, ABHD4, PEG10, SESN2, SNTA1, FAF1, PIK3CD, TOP2A, SLC2A4RG, LMCD1
Column: srep35671-s2.xls-Supplementary_Table_1-Unnamed_2
Caption: Supplementary Table 1

Genes (23): PAPPA2, MTERF1, RNF122, RAB33B, HDAC9, F11R, TBX10, SULT4A1, KDM8, SPRING1, CDK13, PLEKHM1, PQBP1, PDCL, MFGE8, SRPK2, KRIT1, ZNF556, TWF1, GJC1, POMC, RASA2, CCDC57
Column: srep35671-s4.xls-MCN-upregulated_signature-Supplementary_Table_3_Gene_expression_signatures_for_MCN_including_an_upregulated_signature_and_a_downregulated_signature
Caption: Supplementary Table 3

Genes (60): PPP2R5D, RNF4, FBXO21, PEX14, FOSB, NFIL3, FOSL2, FKBP5, PTP4A1, S100A9, ADD1, GADD45B, JOSD1, PER1, HIPK2, ARPC4, GLUL, ING1, CCN1, OSBP, AVPI1, MTHFD2, FBXO34, CEMIP2, SLC38A2, JUNB, AKT1, NEDD9, ZNF263, PDK4, EIF3B, MED27, ZFP36, HSPA1A, MAPK3, SPRY2, SLC25A20, ARPC1A, NOL3, TGIF1, MYC, CDK9, ATF3, TSC22D3, CRISPLD2, EGR1, ZEB1, RNASE6, CISH, U2AF1, DUSP1, DNAJA2, PTK2, GSTM3, UBC, NR4A2, MCL1, ARF1, PSAP, RABGGTA
Column: srep35671-s4.xls-MCN-downregulated_signature-GeneSymbol
Caption: Supplementary Table 3

Paper: PMC5075905 (part 2 of 2)
